Paper: PMC5921571
Gene lists read by software from the paper's tables and supplementary files (Rummagene). Names were converted to human gene symbols, whatever the organism studied; row order is not kept.

Column: mbc-29-1031-s004.xlsx-Oxidative_stress_p-value_log2-4N
Caption: Click here for additional data file
Genes (11): AFF1, BANP, CCNA2, DCPH1, DDX56, DTX3L, FZR1, MLH1, PLEC, TIPIN, YAP1

Column: mbc-29-1031-s004.xlsx-Oxidative_stress_p-value_log2-PTA2
Caption: Click here for additional data file
Genes (18): ABL1, AFF1, ATM, ATRX, BANP, DCPH1, FZR1, HPSE, JPH1, MEN1, MLH1, PCLAF, PIGG, PLEC, RBMS2, TOP2A, UBP1, XPC

Column: mbc-29-1031-s004.xlsx-Oxidative_stress_p-value_log2-PTA3
Caption: Click here for additional data file
Genes (11): ATM, CUL4A, LYN, MEN1, MYO6, NBN, PARP1, PCLAF, PLEC, PRKDC, WRN

Column: mbc-29-1031-s003.xlsx-18_proteins_across_4N_and_Tr7-gene_name
Caption: Click here for additional data file
Genes (18): CCNB1, CDH17, DPYSL2, DYNLL1, EIF5A2, FDFT1, GC, GNE, GSDMA, HOXB9, KDM3A, PAPSS2, PHYKPL, PRSS2, TCF3, TUBA3E, VSNL1, ZNF185

Column: mbc-29-1031-s005.xlsx-TSG_and_OG_Inclusion_List-Tumor_suppressor_TSG_and_oncogene_OG_inclusion_list
Caption: Click here for additional data file
Genes (297): ABCA10, ACVR1B, ACVR2A, ADAMTS19, AFDN, AFF4, AJUBA, AMBRA1, AMER1, AMOT, ANKRD46, ANO3, AOAH, APC, APPBP2, ARHGAP35, ARHGAP5, ARID1A, ARID1B, ARID2, ASXL1, ASXL2, ATAD2, ATG5, ATM, ATR, ATRX, AXIN1, B2M, B3GNT5, BABAM2, BAP1, BAX, BCL10, BCOR, BICRA, BIRC6, BMPR2, BRCA1, BRCA2, BRD7, BRWD3, BTBD7, BTG3, C2CD5, CACUL1, CASP8, CBFB, CCAR1, CCDC120, CCDC38, CCDC88A, CCNQ, CD58, CDC27, CDC50A, CDH1, CDK12, CDKN1A, CDKN1B, CDKN2A, CEBPA, CERK, CFAP70, CHD2, CHD3, CHD8, CIC, CLGN, CNOT3, COL4A2, COL8A2, COQ9, CPEB2, CREBBP, CSDE1, CSNK2A1, CTCF, CTDNEP1, CTNND1, CUL3, CYLD, DAAM1, DACH1, DDX3X, DENND6A, DEPDC5, DIP2C, DNER, DNMT3A, DOP1A, DPY19L4, DUSP16, DYRK1A, EIF2AK3, ELF3, ELOA, EMG1, EP300, EPB41L4A, EPHA2, ERRFI1, EXO5, FANCM, FAS, FAT1, FBXW7, FOSL2, FOXA1, FUBP1, GAPVD1, GATA3, GGCT, GGNBP2, GIGYF2, GNPTAB, GPR174, GPS2, GSE1, HAUS8, HDAC2, HERC1, HGF, HLA-A, HLA-B, HLA-DRB1, HMCN1, HNF1A, HNRNPD, HS6ST1, ID3, IDH2, IFNGR2, IL32, INO80, INPPL1, IWS1, JMJD1C, KANSL1, KBTBD7, KCNT2, KDM3B, KDM5C, KDM6A, KEAP1, KHDC4, KMT2A, KMT2B, KMT2C, KMT2D, LARP4B, LDB1, LEMD2, LIMCH1, LUC7L3, MAGED1, MAP2K4, MAP3K1, MAP3K4, MBD1, MBD6, MED23, MEN1, MGA, MKRN1, MOAP1, MORC4, MTFR1L, MYO1B, MYO6, NAA25, NCOR1, NCOR2, NEK9, NF1, NF2, NFATC4, NIPBL, NOTCH1, NOTCH2, NPM1, NSD1, NUP98, PABPC3, PBRM1, PCDH7, PEX2, PHACTR4, PHF6, PIK3R1, PLEKHA6, PLEKHM3, PNISR, PPM1D, PPP3CC, PRKRA, PRPF40A, PRRC2C, PSIP1, PTCH1, PTEN, PTPRK, PUS7, RAD21, RAPGEF6, RASA1, RB1, RBBP6, RBM10, RBM15, RBM26, RBMX, RERE, RGS12, RIMS2, RNF111, RNF43, RPL18, RPL22, RPL5, RUFY2, RUNX1, RXRB, SCRN3, SEC22A, SESTD1, SETD2, SFPQ, SIK3, SIN3A, SLC23A2, SMAD2, SMAD4, SMARCA1, SMARCA4, SMARCB1, SMC4, SNRPN, SOX21, SOX9, SPATA6, SPCS1, SPRED1, SPRED2, SPSB2, SRSF11, STAG2, STK11, STX7, SUZ12, TAOK1, TBC1D10C, TBL1XR1, TBX3, TCF12, TCF7L2, TET2, TEX11, TGFBR2, THRAP3, THUMPD3, TMCO2, TMPO, TNIK, TNRC6B, TP53, TP53BP1, TRAF3, TRIP12, TYRP1, UBR5, UGT2A2, UPF3B, USP28, USP9X, VHL, VPS13A, WAC, WBP1, WDR33, WDR47, WT1, WWC2, YLPM1, ZBTB18, ZC3H13, ZC3H18, ZFP36L1, ZFP36L2, ZMYM3, ZMYM4, ZNF234, ZNF292, ZNF318, ZNF319, ZNF750, ZNRF3

Column: mbc-29-1031-s005.xlsx-TSG_and_OG_Inclusion_List-Unnamed_1
Caption: Click here for additional data file
Genes (248): ABCB1, ABI1, ABTB3, ACADS, ACBD3, ADGRL3, AK8, AKT1, ALDH1L2, ALK, AQP2, ARF4, ARHGEF33, ASCC3, BCLAF1, BMERB1, BORCS8-MEF2B, BRAF, BRSK1, BRWD3, BZW2, CACNG3, CADPS, CAPRIN2, CARM1, CCND3, CD163, CDC73, CDH7, CFAP20, CHD4, CIZ1, CMAS, COL5A2, COL9A1, CPB1, CRISPLD1, CSMD3, CSNK1E, CTNNB1, CUL1, DCLK1, DICER1, DKK2, DTX1, EBPL, EEF1B2, EGFR, EIF1AX, ENAH, EPHA6, ERBB2, ERBB3, EZH2, FAM8A1, FGFR2, FGFR3, FLT3, FMNL3, GABRA2, GABRA5, GABRG1, GALNT17, GJB3, GK2, GNA15, GNAS, GNG4, GOT2, GPR141, GRIA2, GRIA3, GRID1, GRID2, GRM5, GRXCR1, GTF2I, H3C2, HARS2, HDIP1, HGF, HLF, HMCN1, HRAS, IDH1, IDH2, IFITM1, IHO1, IL21, IL5RA, INTS7, IREB2, IRF2, ITM2C, JAKMIP2, JUN, KAT8, KCND3, KCNQ5, KLHL5, KLK8, KRAS, KRT15, KRTAP4-11, KRTAP4-5, LHFPL1, LIN9, LPA, LSM11, LUM, LZTR1, MAGI2, MAP2K1, MAPK1, MAPK8, MAPK8IP2, MARCO, MAX, MB21D2, MBOAT2, MDGA2, MECOM, MED12, MEF2B, METTL14, MFAP5, MFF, MFGE8, MICU3, MLLT11, MRPL32, MRPL49, MS4A8, MTOR, MYC, MYCN, MYD88, MYF5, MYH2, MYO3A, MYOT, NBPF1, NBPF10, NDUFS5, NENF, NFE2L2, NNMT, NRAP, NRAS, NRG3, NSFL1C, NSMCE1, NUTM2F, OPRM1, OR4M2, OR5I1, PCMTD1, PDE7B, PDYN, PGM5, PIK3CA, PIK3CB, PIK3R5, PLCL1, PLK2, POLE, POTEG, PPP1R9A, PPP2R1A, PPP6C, PRKCI, PRPF8, PRRX1, PSMC3IP, PSPH, PTN, PTPN11, PTPRF, PTPRU, RAC1, RBM39, REXO2, RGPD3, RHBDL3, RHOA, RIMS2, RIT1, RRAS2, SAP30, SBNO1, SCN3A, SEC63, SEMG2, SEPTIN14, SF3B1, SHB, SIAH2, SKAP2, SLC35G3, SMARCA2, SMO, SMOC2, SOCS5, SOS1, SOX17, SPOP, SPPL3, SRC, STAT3, STRIP2, STXBP1, STXBP6, SULT1C4, TAF1, TBX15, TBX18, TES, TKTL2, TLL1, TLL2, TM2D3, TMEM11, TOR1A, TOX, TRIM23, TRIM48, TRPC6, TUSC3, TXNRD1, U2AF1, UBE2QL1, UBQLN2, UGT8, VPS50, WDR17, WNT11, XPOT, XYLT1, ZBTB7A, ZFP2, ZFR, ZNF117, ZNF181, ZNF479, ZNF559, ZNF799, ZNF844, ZNF878

Column: mbc-29-1031-s005.xlsx-CIN_Cell_Div_Inclusion_List-Unnamed_1
Caption: Click here for additional data file
Genes (478): AAAS, AAK1, ACAD9, AHCTF1, AKT1, ALS2, ANAPC10, ANAPC5, ANLN, ANO8, ANXA11, APC, APEX1, ARF6, ARL2, ARL3, ARL8B, ARPC2, ASCC3, ASF1B, ASPM, ATAD2, ATG12, ATM, ATR, ATRIP, AURKA, AURKB, AXIN2, BABAM2, BARD1, BCAP31, BCAR1, BCAS2, BECN1, BIRC5, BIRC6, BLM, BRCA1, BRCC3, BRD4, BRIP1, BTAF1, BUB1, BUB1B, BUB3, BUD31, C1QBP, CAPG, CBR3, CCAR2, CCDC6, CCDC9, CCNA2, CCNB1, CCNB2, CCND1, CCNK, CCNT1, CCNY, CD81, CD9, CDC16, CDC20, CDC23, CDC27, CDC42, CDC45, CDC5L, CDC7, CDCA3, CDK1, CDK13, CDK2, CDK4, CDK5, CDK6, CDK7, CENPC, CENPE, CENPF, CENPH, CENPI, CENPS, CEP41, CEP44, CEP55, CEP76, CEP83, CETN2, CETN3, CFDP1, CHD3, CHD4, CHEK1, CHMP5, CIAO1, CKAP2, CKAP5, CKS2, CLIC4, CLIP1, CLPB, CLPX, CMBL, COG7, COTL1, COX5A, CROCC, CSN3, CTCF, CTDP1, CUL3, CUL4A, CUL7, DCK, DCTN1, DCTN4, DCTN6, DDB1, DDX18, DDX24, DDX3X, DDX41, DHCR7, DHX9, DKC1, DLD, DLG1, DOK1, DPH7, DSN1, DTL, ECPAS, ECSIT, ECT2, EDC4, EHD1, ELAVL1, ENSA, ERCC2, ERP44, ESPL1, ETHE1, EVI5, EXOC3, EYA3, EZH2, FEN1, FGF1, FLNA, FUS, FZD7, FZR1, G6PD, GAK, GNA13, GNAI2, GNAI3, GOPC, GORAB, GPAA1, GRIN1, GSK3B, GTF2I, HAUS1, HAUS3, HAUS4, HAUS6, HAUS8, HDGF, HELLS, HEXA, HJURP, HMGA2, HMMR, HOOK1, HOOK3, HPSE, HSD17B10, ICAM1, IDH3B, IFT22, IFT25, IFT27, IFT54, IFT74, IFT81, IGF2R, IGSF8, IL18, IL3RA, IMP3, INIP, INO80, INTS13, INTS7, IST1, ITGAM, JUNB, KAT8, KDM1B, KEAP1, KIF11, KIF14, KIF15, KIF23, KIF2A, KIF2C, KIF3A, KIF3B, KIF4A, KIFC1, KMT2C, KMT5A, KNL1, KNSTRN, KNTC1, LAMC1, LCMT1, LCOR, LIMD1, LRP1, LRP10, LSM4, LZIC, MACC1, MAEA, MAPK1, MASTL, MCCC2, MCM2, MCM3, MCM7, MCMBP, MEAF6, MED12, MEN1, MESD, MFAP1, MGLL, MIB1, MIER1, MLH1, MMS19, MRE11, MSH2, MSH6, MSTO1, MTCH2, MYCBP, MYD88, MYH9, MYL6B, MZT1, NBN, NDC80, NDE1, NEDD1, NEK1, NEK9, NEMP1, NIT2, NKAPL, NME7, NOC3L, NOL3, NPM3, NSL1, NSUN2, NT5C3A, NTMT1, NUBP1, NUBP2, NUDC, NUDT21, NUF2, NUMA1, NUP37, NUP43, NUP85, NUSAP1, NUTF2, NXT1, OBSL1, OFD1, ORC2, OXR1, PAFAH1B1, PAK2, PALMD, PARD3, PARD6B, PBK, PBRM1, PCBP1, PCF11, PCGF5, PCID2, PCLAF, PCM1, PCNA, PCNT, PDE4D, PDK1, PDS5A, PDS5B, PELO, PHF2, PHF6, PHPT1, PI4KB, PIGG, PIGK, PIGS, PIGT, PIGU, PKN2, PLEC, PLK1, PLRG1, PLS3, PMF1, PML, POGZ, PPP1CA, PPP1CB, PPP1R12A, PPP1R3A, PPP4R2, PPP5C, PRC1, PRCC, PRKDC, PRMT1, PROCR, PRPF19, PSMD6, PSMD8, PSMG2, PSRC1, PTER, PTTG1, PURA, RAB30, RAB8A, RAB9A, RABL6, RACK1, RAD21, RAN, RASA2, RB1, RBM10, RBM5, RBMS2, RBMX2, RCC1, RCC2, RECQL5, REEP4, RFC4, RFWD3, RIC8B, RINT1, RIOK3, RMDN3, ROCK2, RRAS2, SART3, SASS6, SDC1, SENP6, SF3A1, SF3B1, SGO1, SGO2, SIN3A, SKIC8, SLU7, SMAD4, SMC1A, SMC2, SMC3, SMC4, SMC5, SMG9, SMU1, SNW1, SON, SPAG5, SPART, SPAST, SPC24, SPC25, SRP14, SRPK1, SRRM1, SRRM2, SRSF1, ST14, STAG1, STAG2, STK26, STK39, SUMO3, SYNE2, SYPL1, TACC3, TAOK2, TAOK3, TAP2, TBCC, TENT4B, THOC1, THOC5, TIAL1, TIMM44, TIPIN, TIPRL, TKFC, TMUB1, TOP1, TOP2A, TOP2B, TOP3B, TPR, TPX2, TRIM2, TRIM21, TRNT1, TRRAP, TRUB1, TTI2, TTK, TTYH3, TUBGCP4, TUBGCP5, TUBGCP6, TYRP1, TYW1, U2AF1, U2AF2, UBE2C, UBE2I, UBE2M, UBL5, UBL7, UBP1, UBQLN2, UBR4, UGDH, UIMC1, USE1, USF1, USP9X, UXT, VPS4A, VPS4B, VRK1, WAC, WAPL, WASL, WDR81, WRN, XAB2, XPC, XPO1, XRCC3, XRCC4, YIPF3, ZC3H4, ZC3H8, ZC3HC1, ZFYVE19, ZHX2, ZW10, ZWINT

Column: mbc-29-1031-s008.xlsx-Cluster_upregulated_in_PTA-Unnamed_9
Caption: Click here for additional data file
Genes (181): ACIN1, ADD3, AFDN, AHCTF1, AHNAK, AKAP13, AKIRIN2, ANLN, ANP32A, ARAP1, ARHGEF11, ARHGEF16, ARID1A, ARPP19, ASF1B, ASPH, ATG16L1, ATXN2L, BCL2L13, BEND3, BLM, BTF3, C1orf226, CAST, CCDC97, CCNH, CDC40, CDC42EP4, CDCA3, CDCA5, CEBPZ, CENPF, CEP170B, CEP76, CFL1, COPE, CPSF1, CRTC2, CTR9, CTTNBP2NL, CYLD, DCP1A, DENND4C, DHX9, DIDO1, DKC1, DLG1, DNMT1, DPYSL3, DUT, EDC4, EHD1, EIF4EBP1, EIF4ENIF1, EIF4G1, EPB41L5, ERBIN, ESF1, FASN, FIP1L1, FKBP15, FLNA, FLNB, FOXK1, FRYL, FTH1, FTSJ3, G3BP1, GRB10, GTSE1, HNRNPK, HSP90AA1, HSPB1, IGF2R, IK, ILF3, INF2, IWS1, KIAA0930, KMT2A, LIMA1, LSM14A, MACF1, MAP4, MARCKS, MDC1, MFAP1, MSTO1, NAB2, NAP1L1, NBEAL2, NCAPD3, NCOR2, NFAT5, NFATC2IP, NFIA, NIBAN2, NOC2L, NONO, NPM1, NUCLEOLIN, NUFIP2, NUMA1, NUP35, NUP98, NUSAP1, OFD1, PABIR1, PABPC1, PABPN1, PBK, PCBP1, PCM1, PDLIM2, PDPK1, PHF23, PHLDB1, PLEKHA6, PLEKHM2, POU2F1, PPP1R10, RACGAP1, RAD21, RALGAPA1, RANBP2, RAVER1, RBM12B, RIC1, RICTOR, RPS6KA1, RTKN, SACK1H, SARNP, SASH1, SEC16A, SH2D3A, SH3KBP1, SLC12A2, SMARCA5, SMARCAD1, SMN1, SMTN, SP1, SRGAP1, SRRM2, SSR1, STAU2, STMN1, STT3B, SUB1, SUDS3, SUPT16H, SUPT5H, SUPT6H, SURF2, SZRD1, TACC3, TEAD3, TFG, TJP1, TJP3, TMPO, TNK1, TNS3, TOM1L2, TOP2A, TOPBP1, TP53BP1, TRIM28, TRIM56, TRIP6, TUBA4A, TUSC2, USP8, UTP14A, VCL, WDR44, XPO4, YAP1, YLPM1, ZNF800

Column: mbc-29-1031-s008.xlsx-Cluster_upregulated_in_4N_PTA-Unnamed_9
Caption: Click here for additional data file
Genes (210): ACIN1, ADD3, AGFG1, AHNAK, ANKLE2, ANLN, APEX2, ARFIP2, ARHGAP1, ARHGAP11A, ARHGAP29, ARID1A, ASPM, ATP13A1, ATXN2L, BAG3, BAZ1B, BCAR1, BCL2L13, BRD7, BUD13, CBLC, CDC27, CDCA5, CHAF1A, CHD1, CLASP2, CNOT12, CNOT2, COPS3, CPEB1, CRK, CTDSPL2, CTNND1, DBNL, DCP1A, DDX3X, DENND4C, DHX15, DPF2, DSN1, DYNC1I2, DYNC1LI1, DYNC1LI2, EIF4EBP1, ELF1, EMD, EPS8L2, ESF1, FTSJ3, GLYR1, GPS1, GTSE1, HABP4, HASPIN, HAUS6, HDAC2, HELLS, HMGA1, HMGCS1, HMGN1, HMGN2, HMGN4, HNRNPA1, HNRNPA2B1, HSPH1, ILRUN, IWS1, KDM3B, KIAA1217, KIAA1671, KIF20A, KIFC1, KLC2, KMT5A, KNL1, LARP4, LEMD3, LMNA, LMNB2, LMO7, LRBA, MAP7, MAP7D1, MARCKS, MARCKSL1, MARK2, MBD2, MCM7, MCRIP1, MDC1, MED1, MELK, METAP2, MKI67, MPHOSPH6, MPLKIP, MPRIP, MVB12B, MYO9B, NASP, NBEAL2, NCAPD2, NCAPD3, NCAPH, NCAPH2, NDE1, NF1, NOL8, NOLC1, NOP2, NPM1, NUCKS1, NUDCD3, NUMA1, NUP133, NUP153, NUSAP1, NYAP2, OCIAD1, OCLN, ORC1, OSBPL11, OSBPL8, PABPN1, PAICS, PCM1, PDCD2L, PDCD6IP, PDHA1, PDLIM5, PDS5A, PHF2, PHIP, PNKP, PNN, POLA2, POM121C, PPP1R11, PPP1R13L, PRKDC, PRRC2C, PTPN9, PYM1, RABGEF1, RABL6, RALGAPB, RANBP2, RBM10, RBMX, REPIN1, RNF214, RSBN1L, RSF1, RSL1D1, SACK1H, SAFB, SCAF11, SCEL, SCYL2, SEC61B, SEPTIN7, SHROOM3, SHTN1, SIPA1L1, SLAIN2, SMARCC1, SNRPA1, SPAG5, SPAST, SPTBN1, SRA1, SRBD1, SREK1, SRRT, SSR1, SSRP1, STX7, SZRD1, TASOR, TCOF1, THOC2, TJAP1, TJP1, TJP2, TLE3, TMF1, TNS4, TOE1, TOM1, TP53BP1, TPD52L2, TPX2, TRA2A, TRA2B, TRIM24, TSLIG2, TTF2, UBE2J1, UBXN4, USP15, WEE1, WIZ, XRCC1, YES1, ZC3HAV1L, ZDHHC5, ZFYVE16, ZRANB2, ZYX

Column: mbc-29-1031-s008.xlsx-Cluster_upregulated_in_Tr7-Unnamed_9
Caption: Click here for additional data file
Genes (127): ACIN1, AEBP2, AIF1L, ANKHD1, ANKZF1, ANLN, ARHGEF38, ARHGEF5, ASAP1, BAG3, BCL7B, BCL9L, BCLAF1, BNIP2, BUB1, BUD13, C1orf116, CAD, CALU, CCDC86, CCDC92, CCNL2, CDCA7L, CDK11B, CIC, CLSPN, CNKSR1, COBL, DBNL, DDX21, DPF2, EEF2, EIF5B, EML3, FLNC, FNBP1L, FOXK1, GPATCH4, GTSE1, H1-4, HJURP, HSF1, ID2, INAVA, IRF2BPL, ITPRID2, KIF5B, LARP4, LARP4B, LIG1, LMO7, LRCH4, LSM14A, MAGI3, MAP2, MARCKSL1, MCM2, MEPCE, MICALL2, MISP, MKI67, MTA1, NCAPD3, NOP14, NOP2, OPTN, ORC1, ORC2, PANK2, PDAP1, PDLIM5, PDS5B, PHLPP2, PLEC, PRKAR1B, PRRC2A, PRRC2B, PRRC2C, PSMB10, PSRC1, PTPN12, PXN, RAB11FIP1, RABL6, RAD18, RAF1, RANBP2, RBL1, RBM5, RPL12, RPL14, RPS6KA4, RRM2, SAPCD2, SASH1, SCEL, SERBP1, SHROOM3, SIK2, SND1, SNX1, SPECC1, SPECC1L, SPIRE1, SQSTM1, SRFBP1, SRRM2, SRRT, SSRP1, TCOF1, TFDP1, TJP1, TNK1, TP53BP1, TPT1, TRIP12, TSC22D4, U2AF2, UBAP2L, UBE2T, UFD1, WDR62, WDR74, YAP1, ZC3H11A, ZC3H18, ZNF800

Column: mbc-29-1031-s008.xlsx-Cluster_downregulated_in_Tr7-Unnamed_9
Caption: Click here for additional data file
Genes (96): ADAM9, ADAR, AHNAK, AHNAK2, AMPD2, ANP32A, ARFIP2, ARHGAP5, ATF2, CAMSAP3, CD2AP, CDC42EP4, CNOT12, CTTN, DCAF6, DDX20, DDX39B, DYNC1LI1, EIF2S2, EIF4EBP1, EPB41L2, ERRFI1, EZR, FAM169A, FOXA1, GATAD2B, GORAB, GORASP2, HMGA1, HNRNPF, HTT, ILF3, KHSRP, LASP1, LRRFIP1, MAP2K2, MARCKSL1, MED1, MEF2D, METTL3, MISP, MTA3, MTDH, NIPBL, NUCKS1, NUP153, NUP35, NUP50, OXSR1, PAK1, PDCD4, PHF23, PHF3, PHF6, PHLDB2, PNPLA2, PXN, RAB3GAP2, RBM27, RBM7, RELCH, RPAP1, RPS6, RPS6KA1, RRP1B, RXRA, SATB2, SET, SMG9, SNTB1, SON, SORT1, SOS1, SPRY4, SRGAP1, SRP72, TACC2, TACC3, TASOR, TOM1, TOM1L1, TP53BP1, TRIM28, TSLIG2, TUBA1C, TUBB4B, WDR44, WIZ, WNK1, XPO5, ZC3H11A, ZC3H13, ZC3H14, ZCCHC8, ZFP36, ZFYVE16

Column: mbc-29-1031-s008.xlsx-Cluster_upregulated_in_4N_Tr7-Unnamed_9
Caption: Click here for additional data file
Genes (59): ANLN, ASF1B, ATG16L1, BAZ1B, BCAR1, BIN1, BUB1, C1orf226, CAV2, CDCA2, CERT1, CUX1, EEF1B2, EIF4H, FLNA, FRMD8, GBF1, GPATCH8, H1-4, ILRUN, IQCE, IWS1, LIMD1, LPIN2, LUZP1, MCRS1, MICALL2, MORC2, NEDD4L, NPM1, PDAP1, PFKFB2, PHACTR4, PKP2, PPFIBP1, PTPN14, PURB, REEP4, REPS1, SACK1G, SETX, SHROOM3, SIPA1L1, SMARCA5, SNRPC, SON, SPTBN1, SQSTM1, SRRM2, SRSF7, SYNJ2, TBC1D4, THRAP3, TMX1, TRA2A, TRANK1, UBA5, ZC3H13, ZNF185
